Gene lists read by software from the paper's tables and supplementary files (Rummagene). Names were converted to human gene symbols, whatever the organism studied; row order is not kept.

Genes (16): HTR1B, GABRQ, ADORA1, CYP2F1, CRH, SSX1, HS6ST2, SCIN, OR6C70, ACSM5, LILRB4, OR56A3, NMUR2, OR52E2, GABRE, HNMT
Column: 41598_2017_19010_MOESM10_ESM.xlsx-ZsG_x_LN1-Unnamed_1
Caption: assigning the molecular or biochemical pathways related to them (Table 1 and Supplementary Table **6**)  Supplementary table 6A

Genes (7): MYL7, PROM1, CST4, CXCR2, SULT1E1, KCNJ16, HPGD
Column: 41598_2017_19010_MOESM10_ESM.xlsx-ZsG_x_LN1-Unnamed_3
Caption: assigning the molecular or biochemical pathways related to them (Table 1 and Supplementary Table **6**)  Supplementary table 6A

Genes (664): UBE2R2, TPR, FARP2, NME6, FPGS, PGD, ACSL3, SF3B6, B4GALT3, DNM2, DVL1, DCP2, TSPO, CASP3, STRADA, EEA1, PYGB, PRPF40A, PHF5A, MPI, CTSH, UBE2O, NEIL3, GMPPB, TAP1, PRDX1, CNOT2, NOL6, UPF2, TBL1XR1, SNRPA, GGA1, WBP11, WDR33, SUGT1, ORC3, DUSP16, GALNT10, SP1, HACD2, ATP6V0A1, RMI1, ARAP3, PTDSS1, DERL1, HS2ST1, MDM2, POLR3K, GAPDH, ERCC6, NFYA, SRP72, PSMD7, EGFR, ANAPC5, RFC1, PSMB7, ABCB8, CTSZ, CLOCK, MRPL1, MLYCD, CHRNB1, ELOVL4, MRPS12, NFE2L2, GSK3B, AMFR, PTS, UBE2T, MAD2L2, DGUOK, UBE4B, XRCC6, STAT3, SETDB1, POLE3, EPB41L2, GTF2A2, MLH1, COX11, PSMC5, SPCS3, EDC3, ACVR1B, CSNK1D, CYCS, NCOR1, SS18, GNG12, CHST15, B4GALT6, GLS, VPS28, NDUFS1, ETV5, HDAC4, AP3B1, ASH1L, CHPF, SSX2IP, PSMB3, SLC9A1, TARS3, INPP5K, ALCAM, THOC7, ACO2, SSR1, NMNAT1, LLGL1, UBE2J2, NR3C1, ANGPT1, CERS2, WWP2, PDHX, ROCK1, PMVK, ACP6, WDR43, PKM, AZI2, CSGALNACT2, RASSF1, OAS3, CSNK2A1, PIP5K1A, AP3M2, SEH1L, CD276, LRP6, OGG1, UBE3B, EIF6, BUB3, PAK1, MDH1, FUCA2, MRPL27, SLC4A2, SAP18, MAP2K4, CPS1, NDUFB11, DROSHA, AGK, MAPK12, POLR2I, DCTN5, HAGH, NCK2, NANP, PRDX5, ABCB6, POLR1F, ZIC2, NUP35, ALG8, DGKQ, ATG16L1, PXMP2, DGKA, MUTYH, DHX16, GNL2, GPI, RPS11, PTPN1, CHMP5, TAB1, GTPBP4, ZNF274, DVL3, NUDT19, DARS2, DHCR24, LSM1, POLR3C, DUSP7, ABCC10, A4GALT, RDX, NDUFA12, NSD3, SNRNP40, POFUT1, IRS1, GNA13, PFN2, ORAI1, BMS1, CEPT1, NUDT21, PEX3, DLAT, G6PC3, EFTUD2, PARN, GTF2F1, CARS2, XPA, EXOC3, CDKN2C, PHKG2, BECN1, SPTLC3, SRC, CPOX, NUP93, TTF2, PDE6D, COL7A1, MAPK8, DLD, JAG1, PIAS3, DYNLL2, MAP3K7, PON2, ADCY3, DDX42, MBTPS2, EI24, SNRPC, HACL1, PRXL2B, RCL1, PSMB8, SHC1, RRAGA, ALG5, NUP107, KAT5, SNRNP70, NADK, TP63, IFI30, PCF11, WWC1, FDFT1, XRN2, PHKB, EXOSC10, AP4M1, HK2, ATG13, PABPC1, RAB14, WDR48, ME1, PLRG1, CDIPT, EXT1, RIGI, MAPK1, SMG7, EARS2, SEC61A1, SRF, EZH2, SNRPF, SH3GLB1, DDX5, HDAC2, EIF2B1, GALNT3, PPAT, UBE4A, AGL, PIKFYVE, RAB7A, PHKA2, DYNC2LI1, GTF2I, BCL2L1, IARS2, PIGX, ITGA5, APPL1, DDX23, POLD2, CSNK1G3, SART1, ACADM, ADSS2, CNOT1, EPN2, POLR2K, LARS2, QDPR, SNRPD2, FXR2, PSD3, THOC1, SH3GLB2, GDA, ENOPH1, DGAT1, SRPK1, POLR2B, MED4, ALG9, USP39, SRSF4, TJP2, SIRT1, DOLPP1, FPGT, PTEN, CHMP6, SQLE, NADSYN1, BAD, POLA2, PSMD3, GTF2H1, LSG1, RPL28, IDH3A, SPTLC1, PARD3, UBE2H, EPHB4, CD164, REXO2, SMUG1, ABCB7, CD2AP, ELOVL1, M6PR, NCOA4, CSNK2A2, AGPAT1, SARS2, PTK2B, RAB10, MED27, COX7A2, ADIPOR2, ATG10, PDPK1, SPR, AP2B1, PFKL, PRPF6, EXOC2, STUB1, ELOC, DDOST, DCTN2, CDK14, NDUFB2, SSR2, UBE2Q1, PRPF19, PLXNA1, COMT, EIF3D, UMPS, POLR2A, SPRED2, DAPK3, CTNNA1, DARS1, PPIH, SLC45A3, TNFRSF10B, CTNNBL1, FOSL2, FBXO25, DNM1L, TCERG1, PPCS, OAS1, TAF4, PIAS2, RXRA, LMAN1, CCDC12, LSS, ADI1, PIGG, PRNP, EEF1D, SSH3, PPP5C, RAB2A, PTPRF, DDX46, NHERF2, UQCRFS1, UBE3C, VAPA, MEN1, ROBO1, SLC2A1, CTBP2, AIFM1, FAR2, GNAI3, SND1, RFC2, MEF2D, PHKA1, EXOC4, PFKFB2, STMN1, LMAN2, RPP38, MRPL9, AGPAT2, VEGFB, TRAF5, PFKP, IFT57, DNAJA2, MAP3K20, TJAP1, TXNRD2, KDSR, DPYD, KLF3, STAMBP, NCK1, NFYC, RALA, COLGALT1, ATP6V0D1, TBC1D4, TNFRSF6B, NXT1, EIF2B4, HDAC7, UBE2M, NDST1, RBSN, HYOU1, UBOX5, GPX4, ARHGAP10, IDE, PRKD2, TP53I3, LDLR, PPP2R1B, MAP4K3, AMPD2, EIF3I, GPAM, MAPKAPK5, SSU72, PEX19, EXOC7, SRPRB, TAOK3, NUDT16L1, SETD1A, VTA1, TAF12, SPTAN1, RAB11FIP3, POLA1, SMNDC1, PPP2R2A, RNASEH2C, EHMT1, SEC24C, CUL4A, MRPS16, MPHOSPH6, ICMT, PPP1CB, URM1, BMAL1, RPA2, PPIL2, SMAP1, NUP214, PIK3C3, CUL1, MRPS14, AXIN1, PLEKHM2, DTX3L, NHEJ1, SLC38A2, SBDS, RALBP1, ARAP2, PBX3, GANC, DYNC1LI1, SLC31A1, TPM2, CLCN2, INPP5B, SEC24D, CHST3, GNB2, RAB11B, LPGAT1, WDR82, DTYMK, PMM2, ACAT2, CRK, INPP4A, FAHD1, PATJ, IDH3G, B3GNT3, COQ7, ATP6V1B2, UBE2D3, CRNKL1, DFFA, CES2, APH1A, HBS1L, ADK, SSB, NSD1, ATP5PF, PAFAH1B3, UROD, KAT2A, PPARD, HSP90AB1, PRKACA, ATG3, VDAC2, PRDM4, GPAA1, ATP5MC2, NUP54, YWHAG, SPCS1, MLX, STX6, PFN1, ECHS1, PIGQ, MYH10, NDUFA3, PSMA7, HNRNPK, DIAPH1, CSTF1, MED8, VPS4B, MPZL1, NT5C3A, RPIA, GIT1, SSBP1, GOLPH3, AFDN, DDB1, PDE4D, ANAPC2, SMAD2, RCE1, PRPF38B, RRP7A, SDC1, ANAPC4, FADD, DTX4, RFT1, PEX11A, WDR75, POLB, KLC2, TRIP6, ITPR1, NRF1, ELAVL1, ABL1, CNDP2, AFF1, HTR7, GALNT11, RNASEH1, DNAJC10, ATP6V1A, DUSP5, PPP2R5A, LAMB1, GSPT1, MAP3K5, CARS1, PLK2, PLAA, ATP6V1F, PC, PIP5K1C, EIF1, NSFL1C, MAP3K4, SOCS6, POLR3A, SUFU, RASA1, CYP2R1, NANS, PCYT1A, B3GNT2, AIM2, XRN1, ETHE1, NR4A1, HIBADH, CDH3, IFIT1, BLVRA, IL4R, EXTL2, RPP30, PIK3R4, NQO1, SUMO1, MUS81, PRKCSH, RAB1B, CLDN4, RAB8A, SNRNP200, AP3S1, PNPT1, AGAP1, GNPAT, SLC30A1, CRTC2, NUP85, EIF4E2, GSTO1, ADO, CRLS1, ARNT, SRD5A1, ORC4, PSMF1, RPLP1, BRK1, BIRC5, RAD54L, PMM1, ARF1, FBXW7, NUP133, AP1M1, RANBP1, CYP26B1, PANK4, GAB1, E2F4, MYL6B, AP2M1, IKBKB, ADAR, HCCS, NUP37, NOP53
Column: 41598_2017_19010_MOESM10_ESM.xlsx-ZsG_x_LN1-Unnamed_5
Caption: assigning the molecular or biochemical pathways related to them (Table 1 and Supplementary Table **6**)  Supplementary table 6A

Genes (236): P2RX7, CFH, ABCA8, FLT3LG, HLA-DRB5, CTSH, APOA1, IL12RB1, MAP3K1, ID1, TNFRSF1B, H2BC11, HSD17B3, AADAT, DNAH3, JUN, PAPOLG, A4GALT, TG, TAP1, ALOX12B, C3, SH2D2A, KLRC1, CNTN2, AQP3, GRID1, CTSL, IDH2, NDUFC2-KCTD14, CD14, FBP1, ACSS1, GSTK1, CD74, PRKG2, PTK2B, NCF1, TNFSF4, CALML3, ELANE, UPB1, MAP3K8, PPP1R12B, EDNRB, KDR, CYP1B1, MGAT3, P4HA2, MEF2C, EPHX1, H2BC14, TNFRSF10C, IL21R, PIK3C2B, CYP24A1, WNT4, H2AC25, PSMB8, IRF5, ITGB6, DMD, FGF19, FGR, DPYD, CBLB, IFI30, HEXD, TDO2, DTX3L, SLC2A1, CACNG6, CLK1, FOLH1, CHRNB4, VCAM1, PDE1C, CXXC4, GLRB, RPS6KA6, IRF1, CASP10, TP53I3, CLDN4, H2AC8, TKFC, BMP7, GP5, SNAI1, IFIT1, CIITA, MAPK13, PDGFRA, WNT11, NR1H3, NFASC, OR51B5, MLXIPL, SEMA4D, LSP1, CCL28, UNC13B, NT5C3A, CREB3L3, ACADL, HLA-DRA, LAMB2, RASGRF2, CMPK2, CXCL14, GLP2R, CD70, EFNA1, PIWIL4, DTX4, NTF4, BLNK, EXTL1, CA13, PTGDS, FBXO6, ITGA5, PIGR, CFD, FGF11, IDH1, MEFV, GLB1, C4B, RILP, CAMK2A, H2AJ, FUT2, ADRB1, CFB, MMP1, C2, SLCO1B3, SLC25A4, KCNE1, TRPV6, ADORA2A, NTSR1, KLRC2, PTGIS, HKDC1, NMNAT3, TNN, SERPINB4, HSD17B2, DAPK1, ALPG, HLA-DMA, PLIN1, TST, CD244, ADGRB1, CHST1, LTB, CD36, OAS3, CERS3, SEMA6A, ELOVL3, NFATC1, PDE4C, SLC17A7, RASGRP1, EFNB3, AIM2, HNF4A, HSPA1A, B3GNT3, QPRT, CFI, SLC5A5, UBE2L6, IL22RA1, PLCB2, GUCY1B1, ACKR1, ITPKA, TNFSF15, INPP5D, CGN, SRGAP2, LRRC4B, SERPINB3, GABARAPL1, TNFSF13B, CP, RAPGEF4, FUT9, ALDOC, GPX7, H2AC6, NPY1R, HDAC4, PROS1, SH3GL3, AGA, BMAL1, PNMT, CACNA2D2, TCN2, RIGI, PDE11A, IFIH1, MME, MT1G, MYL2, TNFSF10, HSPA1L, SLC19A3, CLDN18, KCNN4, TM7SF2, KISS1R, CYP26B1, TNFSF14, CALCRL, OAS1, H2BC26, ARC, ALPI, APOC3, CD7, LDHD, PHGDH, IDO1, CYP27A1, SCNN1B, TLR5, NPR1, AKR1B10, ABCA6
Column: 41598_2017_19010_MOESM10_ESM.xlsx-ZsG_x_LN1-Unnamed_7
Caption: assigning the molecular or biochemical pathways related to them (Table 1 and Supplementary Table **6**)  Supplementary table 6A

Genes (271): NUDT16L1, MTR, SLCO1A2, NOP56, RFC1, AFDN, FANCG, GMPS, PLK2, ARAP2, NODAL, RPS26, PRICKLE1, SRPK1, ST8SIA1, PARD6G, OR2W3, DGKQ, SQLE, GRM3, SIRPA, VARS1, SSX2IP, NANS, STIM2, POLR3K, ATP2B3, PANK4, DDX46, BIRC5, LSM1, CDCA5, UBE2D3, CTBP1, ORC1, H3-5, PKMYT1, LIPT2, THOC1, NXT1, RASGRP3, PXMP2, ULBP3, BUB1, CHST3, COX7A2, ITGAM, LLGL1, DAZAP1, HAT1, POM121C, AP3D1, DDX39B, SULT1E1, PGM2, EEA1, EXTL2, THBS1, CHRNB1, BCKDHB, AP3B1, RPA2, MAP3K4, SPRED2, GPX1, SNRPC, GTF2H3, HSP90AB1, DERL1, UBE2NL, HRAS, XDH, VNN1, MCM7, PFN1, NOS1, POLE4, RAD54L, PPP3CA, ATG10, SRSF3, REN, STX18, CLOCK, CHST7, WNT7A, VPS37B, BCL2, EIF2B1, TUBA1C, MYO10, PPAT, ARHGDIA, MDH1, ADI1, PYGB, CPSF3, MYH10, PHKA2, SUV39H2, MRPL1, MTTP, CCL20, ERC1, ITPR1, QDPR, CNOT7, HBS1L, FUT4, DNM1L, IGF2R, RFC2, POLE, CRLS1, UNG, POLA1, DGKZ, TUBA4A, RPL27A, RPS6KA4, LSM3, TUBB6, ATG3, RASAL3, PPP2R2A, COXFA4, SLC26A4, HK2, DNMT1, DFFA, EIF3CL, MAPK12, GNA11, CST4, KRT10, ANAPC5, TNFRSF6B, STMN1, ITGA6, H2AX, PTDSS1, CDC25A, RACK1, GTPBP4, ACAT2, AP1M1, PRKDC, EZH2, ST3GAL5, NR4A1, FBXO5, RASA1, CACYBP, SDC1, PRICKLE2, UBE2K, ABCC4, ADCY5, MRPL33, PABPC4, PAFAH2, PSMB4, ORAI1, GNB3, DHX15, POLE3, GNRHR, UROD, RHOBTB2, GLO1, NFYA, GNAQ, ASIC4, MCM2, MRPL9, PI4K2B, ELAVL1, NUP155, PPIF, PLK4, PMVK, POLR2A, EI24, ALYREF, LMNA, PGAM1, IRS2, POLR2B, PARK7, RPLP0, MED27, CHEK1, RYR2, SLC12A2, ARHGAP10, COQ2, FST, XRCC6, PSMC3, NSD3, HDAC4, ROBO1, UBE4B, CPS1, EGFR, INPP5A, DTYMK, LFNG, TBC1D4, DAXX, STUB1, IDI2, NUP153, EXO1, GTF2H5, HTT, CNOT9, PPARGC1A, CDC7, VDAC2, RAN, HDAC2, NEU4, ALDH4A1, PTPN11, MAP2K3, DUSP5, SOCS2, EPB41L2, ANAPC4, PRIM1, SRP72, PABPC1, ARPC2, NDUFB2, UBE2J2, DAPK3, HRH4, TELO2, PRDX1, GADD45A, UBE2I, PAICS, EXTL3, RNASEH1, PMM1, PRKAR2A, EYA1, TRA2B, TUBB4B, LRP6, TUBA1B, BACE2, POLD3, ENOPH1, ACOX3, COLGALT1, DGKA, ETV5, TACC3, POLD2, SGK1, SMPD4, EXOSC6, MYBL2, TNFRSF10D, CERK, DHFR, PIAS3, SNRPA, EIF3I
Column: 41598_2017_19010_MOESM10_ESM.xlsx-ZsG_x_LN1-Unnamed_9
Caption: assigning the molecular or biochemical pathways related to them (Table 1 and Supplementary Table **6**)  Supplementary table 6A

Genes (474): CYCS, NUDT9, LYPLA2, HBA1, IL12A, CDKN1B, TRIT1, DNAJA3, AKR7A2, MVD, ENTPD3, SMPD3, ABCA5, SERPINB10, RPL12, ASIC1, CMBL, VDAC1, PRKX, NFS1, ESD, POLI, CCL27, CDC40, TBL3, SLC5A1, MPG, POC1B-GALNT4, CALML5, COX6C, DECR2, POLR3D, ATF4, PLD2, ATG4B, MAPT, PALB2, ULBP1, ULK3, DAPP1, IMMP2L, PTPRZ1, ACOX2, RPL22, COX5A, PRUNE1, TRIP10, COL21A1, IFNL1, VEGFA, PPT1, B3GNT4, ANGPT4, GRK7, EPHA6, HIBCH, NHP2, DNM2, CNOT8, MAGI1, ACACA, CCND3, TFDP2, SEMA3E, HLA-DOB, SEMA5B, PPCDC, GP1BA, CEPT1, SYNGAP1, RPS23, PABPC1L, ACLY, EPHA1, ADRA1A, MAML3, PIK3C2G, CXCL9, NOP10, PEX11B, SEPSECS, ATP1A1, CDH4, FAN1, EIF4A2, DSC2, RPL18A, ACSS2, RPL24, RPL37, RAB3D, DNASE2, SLC36A1, B4GALT4, FAHD1, CXCL10, RRP7A, DPAGT1, ANAPC11, CCNG1, ST3GAL4, BMP2, THBD, KCNJ11, ANAPC10, CRTC1, MDN1, CCL22, FCSK, PNPLA3, RPL26L1, AARS1, MMACHC, PLA2G6, CCNA1, RFXANK, MT1X, XAB2, MKNK2, MSH3, EXOSC1, FOXO1, HEXB, HYAL3, FECH, B3GAT3, MEF2B, ABCA4, RFNG, GAA, NUDT5, MRPS11, ALG3, SMAD1, HSPB1, CSAD, HS6ST1, ADORA2B, MRPS14, EIF3J, MT1F, RAB11FIP4, PPM1D, YBX3, ITGB4, BAK1, NLRX1, NMNAT1, GALK1, XRCC4, USE1, GNPDA1, SREBF1, RDH16, MARCO, PRDX6, UBE2D2, RASSF5, GDF9, CYP2R1, PRDX5, PRPF38A, ZMAT2, MTHFD2, GRIA1, NFYB, POLG2, SRD5A3, CACNG4, MRPL19, RNMT, ENTPD2, CSNK1A1, AMACR, TAF4B, GMPR, PGS1, AK3, FUT3, GANC, UQCRH, TAB1, AK4, SETDB1, SPHK1, ALDH1L2, RPL5, CALB1, RAB27B, ADRB2, RPS6KB1, ACSL1, LPIN1, RBM22, CHMP4C, HSD17B6, SEC31B, DDB2, RAB11FIP1, CTPS2, MRPS16, MAP4K1, RPL37A, PEX11G, ITPA, GNL3, CLDN15, FASN, SOX4, MICB, DNAL4, EXOSC2, TLR2, TDG, FRAT2, BTG2, RPLP1, PTGES2, AGPAT3, MAT2B, LAMA2, PABPC4L, ITGA2, SLC6A11, RPS25, GRHPR, HDAC5, HSPG2, CBLC, CCNH, PCCA, SLC1A5, TKT, SUCLA2, AXIN2, SMN2, BIVM, ALAS1, FDPS, FABP5, MRPL27, DCP2, PLA2G4A, BPGM, ARPC1A, MAP2K4, POLR3E, NDUFA6, CAMKK2, RDH10, RPS20, TNFSF9, TAT, OGG1, NARS1, ERCC8, ATP1B3, TNNT2, SKIC3, MT2A, RPL4, AGPAT2, GUCY2D, CPT2, NKD2, ATP5PD, RIOK2, GPS2, GSTA4, NAGPA, NDUFC1, SMAD5, STAT5B, RETSAT, EIF2B5, PREB, ST14, NLGN4Y, BCL2L11, DFFB, SLC11A1, RPS12, NDUFA8, TP53, IFNB1, CSF1R, SNRPD3, ADPRM, VPS37D, RPS21, RPL22L1, PHOSPHO2, ELOB, SAT1, TTF2, FZD5, ID3, EPB41, TRMU, NME3, MOGS, JUNB, AKAP8L, PEX12, ACP3, STRADA, POLR2F, BCR, GAPDHS, ETV4, SLC1A3, CDH3, ID4, NDUFB5, SEC11C, RPP25L, ABLIM3, GMDS, SCD, TRAF4, DVL2, THRA, MTFMT, PIK3R3, HYAL1, AK2, PPP1R1B, ACTN2, POGLUT1, ACAP1, RPL7, GGA3, ALDH1B1, MYH3, EXOSC5, TLR1, SAR1B, ALOX12, MRPL15, EXOSC7, B4GALT5, GTF2IRD1, AASDHPPT, WNT2B, PPT2, OXSM, C2orf15, PIGF, PLPP2, PPIE, RPS2, GGT6, CRB3, SLC25A17, POLL, DIS3L, SF3A2, FXR2, RFT1, RPL32, SUCLG1, CSNK1G2, JAG1, AFMID, CD82, COLEC11, TNFSF11, RPL38, SORD, MUTYH, DBT, MRPS5, BAG1, NDUFA10, HLA-DPB1, LDLRAP1, RASSF6, PRKAB2, HSD17B4, DERA, GTF2H2, IL20RB, LIPG, HSD3B7, MYB, ADH6, PRKAG1, IFNE, CD9, PPP2CA, NOP56, MCCC1, CKS2, PCYT2, MGAM, SEMA3G, RGL2, GPLD1, VDR, UQCRC2, RAD50, NME1-NME2, DUSP1, RASSF1, BHLHA15, MRPL28, RORC, CLNS1A, RPS9, EPX, RPL11, SPIRE1, SRP19, SDHB, PTPRN2, TOMM40L, SOD1, ALOX15B, DBI, PRPH, MRI1, ERCC5, NDUFB4, MBOAT1, CNDP2, ADRA1B, PEX6, ELOVL7, TOP3B, UTP6, ACADSB, RPS15A, RPL17, EIF4A3, MAP2K2, SLC27A4, SIL1, MRPL21, F11R, ULK2, ATP5F1A, NECTIN4, GSTO2, RPL7A, GALNT14, RPS13, CCDC12, TUBAL3, MED24, DHRS9, STX8, CXCR1, ECI1, SETDB2, IL20, COQ5, PLA2G4B, BBC3, HDDC3, AP1M2, PSD4, CST3, PPA1, TAF8, TPK1, PAN2, POLR2G, DCTN4, NECTIN1, GTF2F1, INPP5B, KLC4, DRD2, CYP4X1
Column: 41598_2017_19010_MOESM10_ESM.xlsx-ZsG_x_LN1-Unnamed_11
Caption: assigning the molecular or biochemical pathways related to them (Table 1 and Supplementary Table **6**)  Supplementary table 6A

Genes (754): BHLHE41, MYH9, NSF, RB1, SMO, IRAK4, RIPK1, CANT1, CACNA2D3, H2AZ2, VCL, PIWIL2, TUBA3C, CANX, RPA3, MSH6, PDGFC, UFD1, KCNMA1, SGCG, PHPT1, DTX2, CHST11, NCOR2, NFKBIE, PRKAG2, MAP3K12, TAF13, SAE1, LAMB3, CLN5, NFATC2, PLXNB3, HPSE, ATP2B1, PFKFB3, DCLRE1C, DOCK1, VCP, PPP1R12C, CUL2, STK4, KMT2E, SLC16A2, AP2A1, PGM3, RGL1, DIAPH2, MAN1A2, RET, PIP4K2B, CCN2, TUBB3, XRCC1, CXCL2, SRSF6, NCKAP1, B3GLCT, PLCG1, GALNT4, RCAN2, HMGA2, RHOG, NRAS, CHKA, RALB, ACTG2, RASA2, RICTOR, ATP6V1H, APIP, RIMKLA, CDK6, STAM, ARSG, CDC6, EDA2R, AQR, TK1, UBA1, PPP2R2B, ARHGEF12, GCNT2, EIF4G3, HDAC8, TFG, CAV2, RHOBTB1, WNT6, BAIAP3, RPN1, PPP2CB, PIP5K1A, ADAM17, MGAT5B, PPP3CB, CKAP4, EDC4, IL1B, MEF2A, TALDO1, ATP2A2, RARA, SUMO3, MBTPS1, CFL1, TAF6, RRBP1, CHST14, ATG7, CACNA1S, LAMA3, IL1RAP, HBEGF, IGF1R, CBL, HSPA5, PPP2R1A, HDAC6, GXYLT1, TGFBR2, PSMD11, EML4, AKT2, BMPR1B, SEC31A, SMAD7, CREB1, MYL6, EXT2, LHB, ELK1, ALDH18A1, B3GALT1, IFNAR2, MSH2, CSF3, XIAP, UBE2W, ETNK1, COL27A1, TCF7L1, MED13L, RAB11FIP5, RHOQ, LAP3, DLG1, GNPTAB, SF3B1, MAP4K4, CYB5R3, SLC27A1, SRSF9, RAB5B, IFNGR2, TSG101, YWHAB, PLCD1, MGAT1, PCBP1, RAB23, EIF4G2, FBXL3, TP53BP2, EIF3F, VAMP3, KCNJ15, CDC14B, GNL3L, PTCH1, HNRNPU, PTGER3, SMURF1, PKIA, ERCC5, LPAR4, AMPH, CHST12, MUC7, CREB3L2, MPZ, PPP2R3A, FUCA1, COL11A1, CLTC, RIMS2, ARHGEF7, TRIP12, SLC9A6, MGAT4B, GNB4, MYBL1, TRAF2, C1GALT1, ACVR1, GRK3, FUS, JAM3, PDK1, MAVS, ITGB1, PGAM2, CTSW, CSNK1G1, ACTB, KPNB1, KIF5C, GALNT7, FRS2, EFNB2, LATS2, SMC1A, PDGFB, CDS2, NOX1, TAOK2, DLG2, EPB41L3, MCM5, PLCB3, TNFRSF1A, MCM6, MMP9, AKT1S1, SYNJ1, EGR3, AP1G1, ERCC1, RRAGC, CCR10, SNAI2, SNAP25, PPP1R12A, BCL10, GTSE1, RRM2, FLNA, PAK4, CDC16, CLTCL1, SNAP29, APEX2, HPD, EPN1, HLA-DQB1, ACO1, LPIN2, RFK, LYN, GAD1, TOB2, SEMA4F, PRPF3, ABCB4, FAR1, B4GALT1, IQGAP1, UBQLNL, STT3A, IL23A, POP4, TGFB1, TAF1L, TAF9B, PPP3R1, PIGT, NME7, SAR1A, LIG4, POMP, RUNX1, GUCY1A2, UBE2A, CDH2, PDCD6IP, UBA6, AVPR1A, PEX26, MYH15, UBQLN2, ENTPD4, XPO1, MGLL, MAPKAPK2, UGP2, NDUFA1, RRM1, CCND1, EDEM1, CPA3, RAB11FIP2, BIRC7, EBP, VPS37C, SGO1, SMC3, P4HB, HCFC1, CASK, PIK3CD, PIK3CA, PPP2R2C, TUSC3, WNT3A, SRGAP1, FGFR2, BCAR1, NUP62, ATF2, LY96, GAMT, CAPN2, UGGT1, CETN2, B3GALT6, ADAM10, SNAP23, HDAC1, CHMP2A, RAP1B, PPP2R5B, EOGT, STAT6, NFKB2, PAN3, PABPC5, LAMC1, THRB, UBA2, EPHB1, TRAK2, HS3ST3A1, BAX, NSDHL, RHOA, DNAJB2, GGCX, RO60, ETS1, GPAT4, B4GALT7, SRSF2, FAXDC2, ACVR1C, IL13RA2, MAD1L1, FGF5, UPF3B, TPM3, RUNX2, MINPP1, HDAC10, ACAP2, PKN2, SLX4, LMO7, ERLEC1, KIF23, MAP3K11, MOB1B, KIF5B, UBE2Q2, BMPR2, VEGFC, SLC24A1, MAGI3, MAP2K1, SEC62, BET1L, HNRNPUL1, FAH, NECTIN3, FBXO43, FPR2, FERMT3, PLCD3, GANAB, NUP98, WNT5B, EP300, SARDH, SENP2, PPP1R15A, TPCN2, LIG1, ADCYAP1R1, GEMIN7, STX2, MET, PI4KA, STAT2, WNT9A, HTR2C, FOLR1, NTF3, APOA4, PLXNB2, CXCL3, ARHGAP35, NT5E, ANK1, IKBKG, SFTPD, COL17A1, DLL3, KMT5B, PRKAA1, STT3B, SSH1, SPIRE2, SMAP2, EGLN2, ARPC5, SUV39H1, HIP1, KIDINS220, MAP4K2, ACAP3, ELOVL5, APP, TAF10, ITGAV, BPNT2, ITGA3, HERC4, GGH, RAMP1, ARPC1B, DCK, STAM2, TYRP1, ASAP2, PLXNC1, JMJD1C, GRK5, HSF1, LRRK2, BMI1, PLA2G7, ALG12, SYNJ2, PXN, SC5D, SIN3A, ACTN2, NAGK, NPC1, GNAL, GNAI2, PLOD3, IRAK1, CERS5, GRPR, RAC1, STIM1, MGAT5, ERG, PFN4, PRKCA, BCL2L13, BIRC6, ADPGK, RAB22A, BRIP1, GLA, DOLK, MAPK8IP1, FZD1, PSMD13, GALE, PGM1, VASP, AP3M1, BIRC2, FUT1, SIPA1L3, HSPH1, PSTPIP1, DDX3X, NFKBIB, GALNT1, SMURF2, EGLN1, ALG11, BTG3, JAK1, YWHAH, EHD2, ACTC1, IQSEC1, SMG5, RAPGEF1, INPP4B, ALS2, PCYT1B, MYH11, ARHGEF11, DHDDS, FZD8, RAB9B, RAB1A, CMAS, ARPC3, TRRAP, ROCK2, GXYLT2, E2F1, CTNNB1, ATG12, FZD2, CARD11, UNC5D, HUWE1, ALDOA, DNAJB11, TRADD, NR4A3, MOB1A, SPRED1, STX3, DIS3, SRSF1, EIF2AK3, ARHGEF1, AP2S1, CHMP3, DUSP9, COX6B1, MAP3K2, MED12, BRCA1, KCNN3, GPD2, AAAS, CTSB, SF3B4, TEAD1, TAB2, AR, ILK, LAMC2, PDGFA, CARD9, DNAJC3, PIK3C2A, H6PD, RAP1A, PPM1B, DNAJC1, ATP7A, GPX8, UBE2D4, KCNE3, CSTF2, GNAS, RPS27L, PTGER4, STK36, CHMP4B, PIP4K2C, RASAL2, STAG2, ZYX, LEF1, PIGM, NEDD4L, SCN1B, SYMPK, SCP2, TRPM7, TNF, CNOT3, ABL2, TNFRSF12A, GUSB, TRAF6, TSC2, SEC61G, TOLLIP, IMPA1, NRG4, ERBIN, COMP, GYS2, CACNA1C, PLCL1, UGDH, GK, CRKL, UAP1, COL4A6, STX4, REST, PSMD8, ST6GALNAC6, YKT6, USP8, AGT, FN1, SETD1B, CUBN, FMR1, MYLK4, RAB3B, DET1, OXTR, CDH15, PSMD1, CD63, MECOM, UBE2Z, U2AF2, STAG3, PVR, PAK2, RPS6KA3, EHD4, EFNB1, LEPR, HSP90B1, HCLS1, GNG10, MAOA, SLC39A4, FOSL1, WEE1, KMT2C, NPLOC4, DIAPH3, MAML2, LIMK1, IRF3, SLC12A5, BCAP31, CDC42, CDC27, FGF1, UBQLN1, ACER3, CREM, LAMP1, CTSA, CDC45, VAV2, CMPK1, TAOK1, GNS, MAN1A1, GFPT1, RELA, FMN2, GNA12, PRPF31, AP4B1, MAPK7, SOCS5, TANK, POLM, TRIM37, FAAP24, FLOT2, WWP1, C5, RNF185, CCR7, DNAJB12, GALNT2, BTG1, NF1, RAB5A, NCOA2, HERC3, SERPINB6, PRLR, MASP1, MARCKS, TJP1, ATG5, POLD1, HGSNAT, SOAT1, P2RX6, SRGAP2, NOD1, STX12, PIP4K2A, HS3ST1, CHSY1, SEMA3A, KLHL9, INPPL1, PNPLA2, NEGR1, ASAP1, CLTA, BTD, NEFM, NAPA, LIPE, ST3GAL2, CSF2, MAPK8IP3, STEAP2, EHD1, DNAJC5, MAPK14, NCBP1, SCARB2, TBK1, MSN, SMAD9, SNRNP27, TAF15, CPEB1, NTNG2, ITPR2, PRKACB, EMD, PTK2, ATM, IFNAR1, CD44, AGRN, CHRM4, AP1S2, ABCC9, CACNB4, WASF2, DEGS1, BRAF, CAT, PSMC4, CCL26, USP1, DNAH2, GLG1, ALDH9A1, GNAZ, POLR2L, BRCA2, PAOX, MSR1, AVPR2, SMC1B, VANGL1, DNAH1, GNMT, OR52N2, ATG4A, GTF2F2, ELN, FES, TTN, PRKAR1A
Column: 41598_2017_19010_MOESM10_ESM.xlsx-ZsG_x_LN1-Unnamed_13
Caption: assigning the molecular or biochemical pathways related to them (Table 1 and Supplementary Table **6**)  Supplementary table 6A

Genes (70): CD99, CCL2, GPC4, IL15RA, GCNT3, ALPP, STAT4, SERPINB13, HTR3A, H2BC5, PLA2G2A, ALDH5A1, AKR1C3, TNXB, VTCN1, DKK1, AKR1C1, SCNN1A, RSAD2, MSI2, SEMA6B, SULT2B1, ATP6V1B1, TMPRSS13, RAP1GAP, COL4A4, KCNK5, ANPEP, FZD10, PDE4B, NOTCH3, MYH14, TJP3, IRF7, TMPRSS4, CA9, ALDH3B2, MOCS1, KCNJ2, CLCA2, ST6GALNAC1, ID2, FGD3, CXADR, GABRP, CDKN1C, SEMA4G, BEST2, ARRB1, ISYNA1, HLA-DPA1, CD86, ACSM3, RASAL1, SCNN1G, CASP1, UNC5B, EPHB3, EPHX2, BCL6, GPR37, CLEC7A, ANGPTL4, SPINT1, LPCAT4, ETV1, MAP2K6, ARHGEF6, BIRC3, DAPK2
Column: 41598_2017_19010_MOESM10_ESM.xlsx-ZsG_x_LN1-Unnamed_15
Caption: assigning the molecular or biochemical pathways related to them (Table 1 and Supplementary Table **6**)  Supplementary table 6A

Genes (41): PSMD2, HYI, CHRM3, TBC1D1, NLRP3, UBE2S, CCNE2, ARSB, DLL1, HS3ST3B1, ST6GALNAC5, PLCB1, NSD2, GPC1, RBMX, RBL1, SIGLEC1, CACNA2D1, SESN3, CADM1, BMP2K, WFS1, NGF, SORT1, CAMK4, ENPP1, NRG1, FANCB, IQGAP3, GLI2, THBS2, SNCA, AMOT, SERPINB2, RASGRF1, CAV1, ATP6V0C, IL1A, TYMS, CREB5, PPARA
Column: 41598_2017_19010_MOESM10_ESM.xlsx-ZsG_x_LN1-Unnamed_17
Caption: assigning the molecular or biochemical pathways related to them (Table 1 and Supplementary Table **6**)  Supplementary table 6A

Genes (723): KIT, ACADS, CHST2, GABRG1, INHBA, CKM, TCIRG1, KDM6A, DNAJC6, SHANK3, GRIN2A, LTBP1, PTGES, AMDHD1, PLPP3, TBKBP1, TIAM1, ULK1, GALNT6, TBXA2R, ITCH, PDE2A, DUSP3, SORBS1, IL1R1, IQSEC2, PSMB9, DDO, SRGAP2, ITGA11, CD72, TBL1X, STAT1, FGF2, GSN, SMOX, CHRNA10, DUSP8, IL13RA1, PTGS2, RNASEL, FLNB, DHX58, RPS6KA2, FADS1, PTAFR, NCOA1, CTSS, STX11, LPIN3, GSTM4, PLCE1, EPHB6, PLAUR, DUSP2, PLPP1, MAPK8IP2, PREX1, CACNB3, APOL1, NFKBIZ, MX1, PHLPP2, C1GALT1C1, LCK, FOXO6, ORAI2, VCAN, TRPM2, SCN1A, COL13A1, PBX1, MAPK11, MITF, POLD4, GALNT18, CTH, MRC2, FLI1, CDA, POFUT2, FMO3, HTR1D, TUBA1A, FYN, EPHB2, IDUA, FAAH, NUMBL, ICAM1, HLA-A, IRAK3, B2M, FMO4, GABBR2, RRAGD, SLC1A1, NAGA, PKN3, RRAS, FPR1, CYP2J2, CACNG8, ETNK2, IL18R1, LPAR1, CASP8, EPHA4, SEMA4C, STRADB, GYPC, HAAO, IFITM1, NXT2, HOXA10, TLN2, COL3A1, FHL2, CXCL12, KAT2B, FYB1, H2BC21, FTH1, C3AR1, OLR1, SLC40A1, IGF2, EPAS1, ZEB2, NEO1, EREG, CD8A, SHISA5, CR2, ITGA7, BEX3, PLA2G4C, TYMP, FGD1, F3, CPT1C, AKT3, DGKG, SERPINB9, MC1R, B3GNT7, AP2A2, GALNS, COL6A2, CHPF2, COL15A1, LAPTM4A, COL5A2, SSR4, TRAF1, ECH1, MYL9, UGGT2, EHD3, ITGA4, SLC52A3, RASA3, PLAU, PTPRB, PRKAA2, RECK, THBS3, AACS, PROC, NEDD4, GUCY2C, FTL, HHIP, GRIK2, PKN1, NPFFR2, TRPM8, EPS15, ATP2B4, PAPSS2, BAMBI, SDC2, SERPINE1, BNIP3, PDIA3, WNT5A, ETV7, IL1R2, COL9A2, STING1, GNG11, HOXD10, DAGLA, KSR1, TXK, HLA-C, B3GALNT1, DGKI, GNE, ADRA2C, ERCC2, EHHADH, GCNT4, PDE4A, TFPI, KDELR1, PIK3AP1, PML, CEL, GYS1, TIMP3, MED14, GABRA3, ITGB7, PDGFD, NKX6-1, CREB3L1, SHANK2, CXCL11, ATP6V0A4, NLGN2, DPP4, RAB31, UPRT, EDA, CYP2S1, GCNT1, GALNT12, CLCF1, RPP25, ICA1, ADA, ACACB, PTGFR, IL2RG, PON3, NECTIN2, DNAI1, ZFPM2, PMAIP1, SPHK2, NR5A2, DLG4, CNTNAP1, MAGI2, CARD6, PDGFRB, PLCG2, CLDN23, TFRC, JAK2, COL1A2, CTTN, HYAL4, CH25H, COL6A3, CACNA2D4, WASF3, SMAD6, DGAT2, GGT1, CA13, PSAP, RARB, SEMA3D, RORA, PECR, PIGZ, SCN5A, PPARG, GABRA2, PRKCD, UNC13A, HLA-G, BMP8B, DAB2, SEMA6C, XYLT1, TAF1, GALM, ADRA1D, EDAR, NAT1, GNAO1, ALDH1A3, MAOB, HMGCS1, NOD2, UTP14C, TIMP1, LCAT, TNFRSF8, NKX3-1, INHBC, SOCS1, TMSB4X, SGPP2, PLOD1, GRIN2D, STXBP1, CPT1B, SEPTIN6, SELPLG, PINK1, EPB41L1, ALOX5, SLIT3, CD47, LAMP3, SEMA4B, SERPING1, GBA1, JAM2, UGCG, L1CAM, PLA2G15, CACNA1B, CCNE1, KL, LUM, NLRP1, KITLG, ENPP2, EPHA3, MGRN1, TREX1, PTPRR, CXCL8, OSMR, NOG, WTIP, GBE1, CORO1A, RELB, PHYH, STAT5A, GNB5, GFPT2, PLCB4, WNT3, CD81, CSF1, FADS2, IDS, HEXA, HMGCL, HMOX1, STS, ST6GAL1, LRP1, IL6, NCSTN, NCF2, CYP7B1, OCRL, AKR1B1, HOXA11, CD1D, INPP5J, SLC16A10, HRH1, BDNF, PARVA, GGT7, PI4KA, FLNC, NUP210, CSGALNACT1, NGEF, TCF7, PIM2, RPE, PYCARD, RPA4, APBB1, IL7R, MSMO1, TEC, FZD9, CADM3, IRAK2, AOX1, TNNC2, MLKL, CARD8, GNG4, FZD7, ARNT2, LMO2, ACSL5, TRPV4, BTC, HHEX, BMF, FMO5, CYP11A1, PAX6, GAS1, SLC8A1, ATP6V1E1, TLR3, CTSO, TFE3, PATL1, IL4I1, FZD4, TH, NTN4, SLC17A5, BACE1, NT5C2, SMPD1, MGST2, IL15, TF, DUOXA2, PDE3B, SIPA1, PDCD1LG2, H2BC12, CD274, TNFRSF11A, CPE, ATP1B1, EPHA2, ABI2, MSX2, P2RY2, LAMA1, UBA7, CTSF, MYD88, NCAM1, FOXO4, WNT16, ABCG2, ERO1B, PXMP4, MYLK, RAPGEF2, ACHE, ITGB2, TWIST2, ST6GALNAC4, ARHGDIB, RRAGB, PSEN2, STX1B, AGAP2, IL24, TRPM4, SH2B3, LAMP2, RAG1, DNMT3A, JAK3, MRAS, LAPTM5, RPN2, CA8, ARSA, TMPRSS2, SOD2, CRY1, PPP1R3B, CYBA, GGT5, TAPBP, SPN, DNAJA1, IKBKE, ROBO3, PLOD2, GSTM3, DNM1, P2RX4, CACNG7, MAN2B2, COL6A1, TRPA1, THY1, ACP5, TGFB2, OS9, SEMA5A, PDE7B, HACD1, CD68, EGR2, DUOX2, TPP1, NPBWR1, G6PD, ACE2, TNFRSF11B, B4GALNT1, GPR156, IFNGR1, ZEB1, COX7B2, NEIL1, MAF, NTRK2, SELL, DAAM2, TNFRSF19, CFLAR, NNT, EIF2AK2, APOE, LIFR, TLR4, GATA3, PLAAT3, SDSL, F8, DHDH, CD40, S1PR1, OPRL1, COL5A3, NGFR, SEMA3C, IL17RA, PLA2R1, ABCA1, CA2, ADCY6, VANGL2, MGAT4A, ACAA2, MT1E, ULBP2, PFKFB4, SGSH, S1PR3, ASPNAT, CAMK1, GATM, ORAI3, MTM1, MARCKSL1, TEAD2, NOTCH4, ITGA2B, LDHC, EEF1A2, BID, IGFBP3, ARHGEF26, SNCAIP, SP100, NPR2, OSCAR, HSD11B1, KCNJ12, SIPA1L2, KDELR3, TGM2, ITGA1, INHBB, CALR, NLK, APH1B, LYL1, MT1M, MAGED1, CUL4B, NMNAT2, COL18A1, PLTP, NRP1, DHRS3, TAB3, SGPL1, AK5, OGT, NRCAM, WNT7B, SLC27A2, P2RY6, PRKCE, DTX3, PTPRM, C1S, CLDN9, TRAM1, TNFAIP3, OTUD5, CCL5, PSMB10, ASS1, MTHFR, AMPD3, GCLM, ATP6V0D2, SPRED3, CD59, F5, PRKAR2B, BLVRB, TXNRD1, INPP1, CPT1A, CD38, C1R, PAK3, KCNQ4, SDC3, RYR1, SLC38A5, ABCB1, BCL3, ENTPD8, NRXN2, P4HA1, GRIN3B, SELENOS, B3GALT4, UCHL1, MMP7, PDIA4, COX6B2, IL6ST, PORCN, SGCB, OGDHL, PLAT, ALG10, PARP4, SHC3, FGF13, TNFRSF14, MBOAT7, LPCAT2, TWIST1, ASGR1, IL11, ACTN4, PRKCQ, HPRT1, FGFR1, MPDZ, ATP6AP1, HNF4G, ENO2, PPP1R3F, PPP1R3C, TNC, COL1A1, SH3KBP1, MMP2, LPCAT3, CYB5R2, AGPAT4, TP53INP1, RAMP2, ETV6, PIGB, APAF1, ABCA7, KCNMB4, CD22, CLDN3, TNFRSF9, CASP7, MACROH2A2, FANCF, PAK6, PGK1, PLEKHO2, SDC4, ST3GAL1, TRIM21, PTPRJ, PLXNA3, LAMA4, RENBP, NCEH1, DYNC1I1, PDIA6, THOC2, COL5A1, P2RY1, CLDN1, HLA-B, SEMA7A, ISG15, UTP14A, RAC2, ADCY7, KRT18, ABCA2, TCF7L2, MAPK3, ST3GAL6, IL2RB, ATP6V0E2, SERPINB1, ABCD1, ARAF, PLD3, GLCE, PARD6B, NPL, COL9A3, GPSM1, CXCL1, ACSL4, TUBB2B, CYLD, SQSTM1, VPS36, KYNU, TRPC1, DCN, MMP16, NUDT7, DTX1, MAG, VIM, IL7, ABAT
Column: 41598_2017_19010_MOESM10_ESM.xlsx-ZsG_x_LN1-Unnamed_19
Caption: assigning the molecular or biochemical pathways related to them (Table 1 and Supplementary Table **6**)  Supplementary table 6A

Paper: PMC5792437 (part 1 of 66)
